Paper: PMC5833694
Gene lists read by software from the paper's tables and supplementary files (Rummagene). Names were converted to human gene symbols, whatever the organism studied; row order is not kept.

Column: 41419_2017_Article_196.nxml--Unnamed_0
Caption: performed bioinformatics analysis in PDAC using the Cancer Genome Atlas (TCGA) database. Of the **1**  Expression of MQCP-related genes in PDAC compared with normal tissues in the TCGA database(Cancer vs. normal)LONP1AFG3L2HSPA9CLPXCLPPPINK1HSPD1HSPE1TRAP1HTRA2MEP1AMEP1BMIPPITRM1OSGEPL1YME1L1LACTBPARK7SPG7
Genes (19): AFG3L2, CLPP, CLPX, HSPA9, HSPD1, HSPE1, HTRA2, LACTB, LONP1, MEP1A, MEP1B, MIP, OSGEPL1, PARK7, PINK1, PITRM1, SPG7, TRAP1, YME1L1
